Paper: PMC10658297
Source: Rummagene, which extracts columns of genes from supplementary tables. Genes are given as human symbols even where the study used another organism, and not in the table's order.

Column: mmc1.docx-25-Preferred_name
Caption: Supplementary data 1
Genes (9): DDX24, GUCY2D, CES2, CACHD1, DGKD, PNPO, AGPS, CYGB, DHRSX
